Paper: PMC12329960
Source: Rummagene, which extracts columns of genes from supplementary tables. Genes are given as human symbols even where the study used another organism, and not in the table's order.

Column: 12933_2025_2855_MOESM1_ESM.docx-2-ASXL1
Genes (57): ASXL2, BCOR, BCORL1, BRAF, BRCC3, CBL, CBLB, CEBPA, CREBBP, CSF3R, CTCF, CUX1, DNMT3A, EED, EP300, ETNK1, ETV6, EZH2, FLT3, GATA2, GNAS, GNB1, IDH1, IDH2, IKZF1, JAK2, KDM6A, KIT, KRAS, MPL, NF1, NPM1, NRAS, PDS5B, PHF6, PHIP, PPM1D, PRPF40B, PRPF8, PTPN11, RAD21, RUNX1, SETBP1, SETD2, SETDB1, SF3B1, SMC1A, SMC3, SRSF2, STAG2, SUZ12, TET2, TP53, U2AF1, U2AF2, WT1, ZRSR2
